Gene lists read by software from the paper's tables and supplementary files (Rummagene). Names were converted to human gene symbols, whatever the organism studied; row order is not kept.

Genes (17): CCL17, CCL2, CCL4, CD40LG, CXCL10, CXCL13, CXCL9, IL10, IL13, IL17A, IL21, IL5, IL6, MMP10, MMP3, MMP9, TNFRSF13B
Column: 43856_2025_1164_MOESM4_ESM.xlsx-Sh_7-Volcano_plot_of_pre-steroids_concentration_of_26_serum_proteins; 43856_2025_1164_MOESM4_ESM.xlsx-Sh_15-Change_in_serum_proteins_after_initiation_of_steroids

Paper: PMC12627558
